Paper: PMC9797858
Gene lists read by software from the paper's tables and supplementary files (Rummagene). Names were converted to human gene symbols, whatever the organism studied; row order is not kept.

Column: Table_5.XLSX-Sheet1-Supplementary_TABLE_S5_Ecological_modeling_results_between_geographic_sources; fmicb-13-1035644.nxml--Sample_code; fmicb-13-1035644.nxml--Source; fmicb-13-1035644.nxml--Geographic_sources
Caption: the NN (39.58%), CS(45.83%), HZ(47.92%), TH(43.75%), and VN (37.50%) populations and other geographic sources (**Supplementary Table S5**)  Click here for additional data file
Genes (5): CS, LIAS, NTS, TH, VTN
